Paper: PMC7387102
Source: Rummagene, which extracts columns of genes from supplementary tables. Genes are given as human symbols even where the study used another organism, and not in the table's order.

Column: v1.xml-Table_1-Name
Genes (11): ATF2 ATF4 CREB1 GLI1 GLI2 GLI3 HIF1A MEF2C RUNX2 SOX9 TRPS1

Column: v1.xml-Table_2-Name
Genes (5): HDAC3 HDAC4 HDAC5 HDAC7 SIRT6
